Source: Rummagene, which extracts columns of genes from supplementary tables. Genes are given as human symbols even where the study used another organism, and not in the table's order.

Genes (34): CAPN13, CCDC154, CD72, CLCNKB, CNTF, CRYAB, CSDC2, CSF2RB, EFS, FLG, HECW2, IL6, KCNH3, LGR5, LOC728392, MAGEC2, MYOZ1, NPPB, NR4A3, OLR1, OTOF, PDE6G, PDGFRB, PDZK1IP1, PEDS1-UBE2V1, PSG8, RTP4, SAA1, SELENOP, SLCO2B1, ST6GALNAC5, THEMIS2, TMEM130, VWA5A
Column: 41698_2024_557_MOESM1_ESM.pdf-0-Gene_symbol

Genes (34): ADAMTSL2, ADAP2, ANKRD34B, CIMAP3, COMMD3-BMI1, DDO, DUSP15, FCGBP, FRMPD3, GAL3ST4, GJC3, HCST, HMGCLL1, HRNR, IL32, KCNC3, KRT34, LDHD, LIMS2, LRRC43, MAPT, MX2, NGFR, PDZD7, PSG5, RNF150, SBK2, STAC2, STON1, SYNGR3, TMPRSS3, TNFRSF9, TRIM74, VXN
Column: 41698_2024_557_MOESM1_ESM.pdf-0-Gene_symbol_1

Genes (30): ADAMTS14, ARL10, ARPIN-AP3S2, C5AR1, CERS4, CSF1R, EDN2, EFEMP2, ERICH5, FCGRT, FKBP1B, FMO5, FOLR1, GLT8D2, GPR173, KIF17, KLK11, LEKR1, ODAPH, PLEKHG4B, PON3, PROS1, RASA4B, RASIP1, RBP5, RCAN2, SELENOM, SERPING1, SLC52A1, SYNPO2L
Column: 41698_2024_557_MOESM1_ESM.pdf-0-Gene_symbol_2

Paper: PMC10908812
